Paper: PMC11059457
Gene lists read by software from the paper's tables and supplementary files (Rummagene). Names were converted to human gene symbols, whatever the organism studied; row order is not kept.

Column: mmc1.docx-1-Marker
Genes (5): CD274, CD4, CD8A, FOXP3, CD68
